Paper: PMC5918458
Source: Rummagene, which extracts columns of genes from supplementary tables. Genes are given as human symbols even where the study used another organism, and not in the table's order.

Column: 12920_2018_Article_344.nxml--Gene_name
Caption: Table **6**  P-values from EXAT, as compared to other methods, for identifying the significance of 19 pancreatic cancer-associated oncogenesPPP2R1AAURKBCYP2C19KMT2DKRASPIK3C2BCDH5MAPK1FLT1PIK3CBNBNMSH6LCKARID2ADAMTS20LPPKDM6AGUCY1A2THBS1
Genes (19): KDM6A PIK3CB PIK3C2B PPP2R1A GUCY1A2 CDH5 ARID2 MAPK1 LPP FLT1 KMT2D LCK KRAS THBS1 NBN CYP2C19 AURKB ADAMTS20 MSH6
